Source: Rummagene, which extracts columns of genes from supplementary tables. Genes are given as human symbols even where the study used another organism, and not in the table's order.

Genes (16): ARSB, ASAH1, CTNS, CTSA, FUCA1, GAA, GLB1, GM2A, GUSB, HEXB, MAN2B1, NAGA, NEU1, PSAP, SLC17A5, SUMF1
Column: jcm-13-01465.nxml-Table_1-Disease

Paper: PMC10932313
